Source: Rummagene, which extracts columns of genes from supplementary tables. Genes are given as human symbols even where the study used another organism, and not in the table's order.

Genes (18): STK11 PRRT2 GPX4 RIPK1 IRAK1 CFLAR TRADD IRAK4 PTEN STAT1 TRIM25 FADD CENPE RIPK2 IKBKG ATG13 STAT3 BCL10
Column: br-10-4-230.nxml-Table_1-Substrate

Paper: PMC11399889
